Paper: PMC4415769
Gene lists read by software from the paper's tables and supplementary files (Rummagene). Names were converted to human gene symbols, whatever the organism studied; row order is not kept.

Column: pone.0123861.s007.docx-0-Table_S3_Genes_commonly_affected_by_8-weeks_of_RR_intervention_in_IBS_and_IBD_groups
Caption: the Venn diagram in Fig 7B. The list of 13 genes affected in common (**S3 Table**)  Genes commonly affected by 8-weeks of RR intervention in IBS and IBD groups.(DOCX)  Click here for additional data file
Genes (12): TRIM58 ITGB3 FKBP5 FRMD4A TUBB1 CTDSPL SH3BGRL2 CTTN TAL1 CLU OAS2 CAVIN2

Column: pone.0123861.s006.xlsx-IBDvsIBS_Baseline_xls-Unnamed_1
Caption: expressed transcripts (p≤0.05 and absolute fold change [AFC] ≥1.2) distinguished IBS from IBD patients (**S2 Table**)  List of Significantly differentially expressed genes between IBS and IBD at baseline.(XLSX)  Click here for additional data file
Genes (414): GBP5 AKAP13 PPP2CB NCOA7 EXOC6 N4BP2L2 ZBTB38 IFIH1 ASCC3 DOCK8 STAU2 C1GALT1C1 RFC1 PDS5A BACE2 TAF5L WASHC5 DDX60 RLIM MYOF TGOLN2 STAT1 MEF2A AP5M1 SNRNP200 GALM CLCN3 SCARF1 SRSF1 TDRD7 UTP15 TAGAP EPG5 CD163 PIP5K1B VPS13A PFKFB2 SMC3 RBM17 BKGD TASOR2 ACLY RNF14 PROSER1 POLR1B ERLIN1 MTERF1 TPK1 SMC4 DNAJA2 KPNA2 PSMF1 TMED5 EXOC1 OAS1 ZNF189 CMAS ATL2 MFAP3 RINT1 AURKA ACSL3 UBQLN1 ZBTB35 TRIM37 OPA1 LEO1 PEX1 AS3MT PXYLP1 ZNF45 UBE3B SNTB1 GTSF1 TOX4 PIK3R4 DIS3 CWC22 BIRC5 PSTPIP2 DHX29 DHX15 ALKBH8 NSD2 TJP2 OPTN WDR37 SMAD2 EXOC2 MR1 LDLRAD4 IFNLR1 SFMBT2 GOT1 ANXA4 ERMP1 SLC39A11 NDUFS1 KRABD5 ARHGEF40 AGFG1 ZNF493 VTA1 EPSTI1 FBXL4 FKBP5 G3BP2 ANKMY2 CEP192 ACTA2 ATG2B TNFAIP2 AMPD3 LONP2 LYZ CUL4A TFRC LHFPL2 ZNF700 HSPA5 FBXL3 SCD HBP1 SCAF8 GEMIN5 BRCC3 ANKRA2 NUDT21 GLMN IARS2 CSTF2T MMAA IRAK2 EDRF1 MFSD6 SWAP70 MFSD8 CCDC91 B4GALT4 CDS2 CAT PARP9 ZBTB20 ENOX2 RRM2 ALAD SLTM TPPP3 TOR1A ZNF638 MCM6 NBPF1 INPP1 RALGAPB BTN2A2 GBP4 TYMS UVRAG TIAL1 EID2 ALDH5A1 CDK12 ETNK1 DOCK11 ELL2 PPARA SRP72 FAM168A SH3BP5 CLPX TMEM39A SENP6 APOOL CD274 PTGR3 KNTC1 NSRP1 TRMT1L NFXL1 IFI44 CDKAL1 TOP3A TCP11L2 ZFP57 RPL35A PPP2R3C TRIM24 DDB1 SESTD1 ZNF44 USP38 FANCL MYO5A TSLIG3A HK2 SMPD3 NUP98 PEAK1 CNPY3 EPS15 TOPBP1 IDO1 RBM33 IDH1 GBP1 PPP1R21 CASP3 PARP14 SMURF1 TMIGD2 ARFGEF1 GAPVD1 FAM20B FASTKD5 FDX1 MON2 TSR1 NEK1 RIC1 ITPRIPL2 ASB3 GLT8D1 USP33 NSUN3 CASP7 ROCK2 RANBP9 SPTB ATR NUDT16 WDSUB1 ELMO2 CEP295 MCFD2 PKP4 ABCC4 POLI ANAPC16 MED31 DDX60L NUSAP1 MTR SAMD9L CKAP5 MTPAP TRIM5 ANKS1A SRR CTR9 OAS3 LRBA DNAJC13 PPP2R2A OAS2 TAP2 ESYT2 PRR11 CABLES2 CENPC SMAP1 DDT SLC30A5 PTP4A3 BLZF1 SERPING1 ADORA3 UBLCP1 PPP4R3B SMIM15 ADAM9 RNF6 MTDH PCSK5 INTS7 CORO2A COX5A TMEM156 CCDC25 ZNF80 NDC80 DARS1 MCM4 NBR1 NSF SAMSN1 MAP4K5 TRAPPC10 NCK2 DLAT MED23 NIPBL RANBP2 CD38 STK39 GRB10 CD300LB ATG4A CRNKL1 DNAJA1 IQGAP2 SAR1B PDIA3 JAK2 NUCKS1 EIF2AK4 BATF2 MED17 GOSR1 LNPK TMPO AGPAT3 SEC24B RAB3GAP2 UBR7 KIFAP3 PPM1F VCPIP1 CMPK2 OLIG2 MAP4K4 DIAPH2 USP16 RIGI RAP1GDS1 RSAD2 MAP2K7 PDCD2 SEC23IP MFSD1 RRM1 TRIM22 CBLL1 RAB3GAP1 AP3B1 SYNE1 SCML4 IFIT1 MMAB TRAPPC11 ATP2A2 PGK1 FAAP20 ALKBH7 GBP3 ZFP36L1 ZNF146 NCR3 RHOU SF3A1 RPRD2 TNRC6A DENND4A ANAPC4 RTCA ZCCHC2 LAP3 RBBP6 TNPO1 REV3L SRGAP2 SEC24A DHX36 CRTAP ZSCAN29 AVIL GMNN CNST GALC PLPP6 KAT6B HADH RPAP3 HNRNPA3 LRRC42 PDIA6 KLC1 WEE1 WDR7 BPNT2 CAMK1D ZNF830 SLC35E3 DMWD ACVR1B HSPA4 YPEL3 DDX20 NAAA ZNRF1 TMEM164 ITPR2 NCBP3 ZMYM6 DIDO1 ETFDH IRAG1 SLC39A14 RHOB NCAPD2 METTL14 H6PD CNOT8 TADA1 C12orf57 THUMPD3 AGGF1 VPS54 VRK2 HIPK3 GRAMD1B IPO7 VDR RSU1 ZNF655
